Source: Rummagene, which extracts columns of genes from supplementary tables. Genes are given as human symbols even where the study used another organism, and not in the table's order.

Genes (2158): A2M A4GALT AAMP AATF ABCA6 ABCA8 ABCE1 ABCF1 ABI3BP ABL1 ABL2 ACAP2 ACSL3 ACSL4 ACTA2 ACTB ACTG1 ACTG2 ACTN1 ACTN4 ACTR2 ACTR3 ADAM12 ADAM17 ADAMTS4 ADAR ADD3 ADH1B ADH5 ADI1 ADIRF ADM ADPRHL1 ADRM1 AEBP1 AFF4 AGO2 AGO3 AGR2 AGR3 AHCYL1 AHI1 AHNAK AHSA1 AIF1 AK2 AK6 AKAP12 AKAP13 AKAP9 AKIRIN1 AKIRIN2 AKR1A1 AKR1C1 AKR1C2 ALDH1A1 ALKBH7 ALOX5AP AMD1 AMOTL1 ANAPC11 ANAPC16 ANGPTL2 ANGPTL4 ANKLE2 ANKRD11 ANKRD12 ANKRD28 ANKRD30A ANP32B ANTXR1 ANXA1 ANXA11 ANXA2 ANXA5 AOPEP AP1S2 AP2S1 AP3S1 APLP2 APOC1 APOD APOE APP APPL1 APRT ARF1 ARF3 ARF4 ARF5 ARF6 ARFGAP3 ARGLU1 ARHGDIA ARHGDIB ARHGEF2 ARID1A ARID4B ARID5A ARID5B ARIH1 ARIH2 ARL2 ARL4C ARL6IP1 ARL6IP4 ARL6IP5 ARL8B ARLN ARPC1A ARPC1B ARPC2 ARPC3 ARPC4 ARPC5 ARPC5L ARRDC3 ARSG ASAH1 ASAP1 ASH1L ASNSD1 ASPH ASPN ASXL1 ATF3 ATF4 ATG101 ATG3 ATOX1 ATP13A3 ATP1A1 ATP1B1 ATP1B3 ATP2A2 ATP2B1 ATP5F1A ATP5F1B ATP5F1D ATP5F1E ATP5IF1 ATP5MC1 ATP5MC2 ATP5MC3 ATP5ME ATP5MF ATP5MG ATP5MJ ATP5MK ATP5PD ATP5PF ATP5PO ATP6V0B ATP6V0D1 ATP6V0E1 ATP6V1B2 ATP6V1C1 ATP6V1D ATP6V1F ATP6V1G1 ATRAID ATXN10 AURKAIP1 AXL AZGP1 AZIN1 B2M B4GALT1 B4GALT3 BACH1 BAG1 BAG3 BANF1 BASP1 BAX BAZ1A BAZ1B BBLN BCAM BCAP31 BCAS2 BCCIP BCLAF1 BEX3 BGN BICC1 BID BIRC2 BIRC3 BLOC1S1 BLOC1S2 BLOC1S6 BLVRB BNIP2 BNIP3L BOC BOD1 BRD2 BRI3 BRIX1 BRK1 BSG BST2 BTBD7 BTF3 BTF3L4 BTG1 BTG2 BTG3 BUB3 BUD23 BUD31 BYSL BZW1 BZW2 C11orf58 C11orf96 C12orf57 C12orf75 C19orf53 C1QA C1QB C1QBP C1QC C1QTNF1 C1QTNF3 C1R C1S C1orf122 C1orf21 C1orf52 C1orf56 C3 C6orf62 C8orf33 CA12 CACYBP CALD1 CALM1 CALM2 CALM3 CALR CALU CAMLG CAMTA1 CANX CAP1 CAPG CAPN2 CAPNS1 CAPZA1 CAPZA2 CAPZB CARHSP1 CAST CAV1 CAV2 CAVIN1 CAVIN3 CBLB CBX3 CCDC107 CCDC47 CCDC59 CCDC80 CCDC85B CCDC88A CCL2 CCL3 CCL3L1 CCL4 CCL4L2 CCN1 CCN2 CCN5 CCND1 CCNI CCNL1 CCT2 CCT3 CCT4 CCT5 CCT6A CCT7 CCT8 CD14 CD151 CD164 CD24 CD248 CD34 CD37 CD44 CD53 CD55 CD59 CD63 CD68 CD74 CD81 CD83 CD9 CD99 CDC123 CDC37 CDC42 CDC42SE1 CDC5L CDH11 CDK12 CDK4 CDKN1A CDKN1C CDV3 CEBPB CEBPD CEBPG CEBPZ CELF2 CENPX CERCAM CETN2 CFD CFH CFL1 CFLAR CHCHD10 CHCHD2 CHCHD5 CHD1 CHD9 CHIC2 CHMP1B CHMP2A CHMP2B CHMP3 CHMP4A CHMP4B CHORDC1 CHPF CHRDL1 CHURC1 CIB1 CILP CIRBP CISD3 CITED2 CKAP4 CKLF CLDN3 CLDN4 CLDN7 CLDND1 CLEC11A CLEC2B CLIC4 CLINT1 CLIP1 CLK1 CLMP CLTA CLTB CLTC CLU CMC2 CMSS1 CMTM3 CMTM6 CNBP CNIH1 CNN1 CNN2 CNN3 CNOT2 CNPY2 COA3 COA4 COL10A1 COL11A1 COL12A1 COL14A1 COL15A1 COL16A1 COL18A1 COL1A1 COL1A2 COL3A1 COL4A1 COL4A2 COL5A1 COL5A2 COL6A1 COL6A2 COL6A3 COL8A1 COMMD6 COMP COMT COPE COPRS COPS2 COPS3 COPS8 COPS9 COQ10B CORO1A COTL1 COX14 COX17 COX20 COX4I1 COX4I2 COX5A COX5B COX6A1 COX6B1 COX6C COX7A1 COX7A2 COX7A2L COX7B COX7C COX8A COXFA4 COXFA4L2 COXFA4L3 CPE CPQ CPSF6 CRABP2 CREB3 CREB5 CREG1 CREM CRIM1 CRIP1 CRIP2 CRK CRTAP CRY1 CRYAB CSNK1A1 CSNK1D CSNK1E CSNK2A1 CSRNP1 CSRP1 CSRP2 CST3 CSTB CTHRC1 CTNNA1 CTNNAL1 CTNNB1 CTSA CTSB CTSC CTSD CTSF CTSH CTSK CTSL CTSS CTSZ CTTN CUTA CXCL1 CXCL12 CXCL14 CXCL16 CXCL2 CXCL3 CXCL6 CXCL8 CXCR4 CYB5A CYB5R3 CYBA CYBB CYBRD1 CYC1 CYCS CYLD CYP1B1 CYRIB CYSTM1 DAB2 DAD1 DAP3 DAZAP2 DBI DCAF13 DCLK1 DCN DCP1A DCTPP1 DCUN1D5 DCXR DDAH2 DDIT4 DDT DDX10 DDX17 DDX18 DDX21 DDX24 DDX27 DDX39A DDX3X DDX5 DEGS1 DEK DENND5A DENR DHX15 DHX36 DHX9 DIMT1 DKC1 DLK1 DNAJA1 DNAJA2 DNAJB1 DNAJB11 DNAJB6 DNAJB9 DNAJC1 DNAJC19 DNAJC2 DNAJC3 DNAJC7 DNAJC8 DNPH1 DNTTIP2 DPH3 DPM1 DPM3 DPP7 DPT DPYSL2 DPYSL3 DRAM1 DRAP1 DSE DSP DST DSTN DUSP1 DUSP5 DUT DYNC1I2 DYNLL1 DYNLRB1 DYNLT1 EBF1 EBNA1BP2 ECH1 ECM1 ECM2 EDF1 EDNRA EDNRB EEA1 EEF1A1 EEF1B2 EEF1D EFEMP1 EFEMP2 EFHD1 EFHD2 EFNA1 EFNB2 EGFR EGR1 EHD2 EID1 EIF1 EIF1AX EIF1B EIF2A EIF2AK2 EIF2S1 EIF2S2 EIF2S3 EIF3A EIF3B EIF3D EIF3E EIF3F EIF3H EIF3I EIF3J EIF3K EIF3M EIF4A1 EIF4A2 EIF4A3 EIF4E EIF4G1 EIF4G2 EIF4H EIF5 EIF5A EIF5B EIF6 ELF1 ELF2 ELF3 ELK3 ELL2 ELN ELOB ELOC ELOVL5 EMC10 EMC6 EMD EMILIN1 EMP1 EMP2 EMP3 ENAH ENO1 ENSA EPAS1 EPB41L2 EPS8 EPSTI1 ERCC1 ERGIC3 ERH ERP29 ERRFI1 ESD ESF1 ETF1 ETHE1 ETS1 ETS2 EVL EWSR1 EXT1 FAAP20 FABP5 FAM133B FAM177A1 FAM180A FAM241A FAP FASN FAT1 FAU FBL FBLN1 FBLN2 FBLN5 FBN1 FBXO11 FCER1G FCGR2A FCGR3A FCGRT FERMT2 FGF7 FGFR1 FGL2 FHL1 FHL2 FIBIN FILIP1L FIP1L1 FIS1 FKBP10 FKBP1A FKBP2 FKBP4 FKBP8 FKBP9 FLNA FLOT1 FMNL2 FN1 FNBP4 FNDC1 FNDC3A FNIP2 FNTA FOS FOSB FOSL1 FOSL2 FOXO3 FOXP1 FRMD4A FRMD6 FRZB FST FSTL1 FTH1 FTL FUBP1 FUNDC2 FUS FXR1 FXYD1 FXYD3 FXYD5 FYB1 FYTTD1 G3BP1 GABARAPL1 GABPB1 GADD45A GADD45B GADD45GIP1 GAL GALNT1 GAPDH GAR1 GART GAS1 GAS6 GATA3 GCLM GEM GFPT2 GGCT GGNBP2 GHITM GJA1 GJA4 GJC1 GLA GLG1 GLIPR1 GLRX3 GLS GLUL GMFG GNAI2 GNAS GNB2 GNG11 GNG12 GNG5 GNL1 GNL2 GNL3 GOLGA4 GOLGA7 GOLIM4 GOSR1 GPATCH2L GPATCH4 GPBP1 GPC3 GPNMB GPR183 GPRC5A GPX3 GPX4 GRB2 GRINA GRN GRPEL1 GRWD1 GSN GSPT1 GSTK1 GSTM3 GSTO1 GSTP1 GTF2A2 GTF2B GTF2H5 GTF2I GTF3A GTPBP4 GUCY1A1 GUK1 GYPC H1-2 H2AC6 H2AJ H2AZ1 H2AZ2 H3-3A H3-3B H4C3 HAPSTR1 HAT1 HAX1 HBP1 HCFC1R1 HCST HDAC2 HDGF HEBP2 HECTD1 HERPUD1 HES1 HES4 HEXA HEXB HEXIM1 HGF HIF1A HIGD1B HIGD2A HINT1 HIVEP2 HLA-A HLA-B HLA-C HLA-DMA HLA-DMB HLA-DPA1 HLA-DPB1 HLA-DQA1 HLA-DQB1 HLA-DRA HLA-DRB1 HLA-DRB5 HLA-E HM13 HMGA1 HMGB1 HMGN1 HMGN2 HMGN3 HMOX1 HNMT HNRNPA0 HNRNPA1 HNRNPA2B1 HNRNPA3 HNRNPAB HNRNPC HNRNPD HNRNPDL HNRNPF HNRNPH1 HNRNPH3 HNRNPK HNRNPM HNRNPR HNRNPU HOOK2 HP1BP3 HSBP1 HSD17B10 HSP90AA1 HSP90AB1 HSP90B1 HSPA1A HSPA1B HSPA4 HSPA5 HSPA8 HSPA9 HSPB1 HSPD1 HSPE1 HSPG2 HSPH1 HTRA1 HTRA3 HYCC1 IARS1 ICAM1 ID1 ID2 ID3 IDH2 IDH3A IDI1 IER2 IER3 IER5 IFI16 IFI27 IFI27L2 IFI6 IFITM2 IFITM3 IFNGR1 IFNGR2 IFRD1 IFRD2 IFT57 IGF1 IGFBP4 IGFBP5 IGFBP6 IGFBP7 IL1B IL1R1 IL33R IL6 IL6ST ILF2 ILF3 ILK IMP3 IMP4 INHBA INPP1 INSIG1 INTS6 IPO5 IPO7 IQGAP1 IRAG1 IRF1 IRF2BP2 IRS2 ISCA1 ISCU ISG15 ISLR IST1 ITGA1 ITGA5 ITGB1 ITGB1BP1 ITGB2 ITGB5 ITGBL1 ITM2A ITM2B ITPRIP IVNS1ABP IWS1 JAG1 JAK1 JARID2 JMJD1C JPT1 JTB JUN JUNB JUND KANK2 KCMF1 KCTD12 KDELR1 KDELR2 KDM6B KDM7A KDSR KIAA1217 KIF5B KLF10 KLF4 KLF6 KLF9 KLHL21 KPNA2 KPNA4 KPNA6 KPNB1 KRR1 KRT10 KRT18 KRT19 KRT7 KRT8 KRTCAP2 KTN1 LAGE3 LAMA4 LAMB2 LAMC1 LAMP1 LAMP2 LAMTOR1 LAMTOR2 LAMTOR4 LAPTM4A LAPTM5 LARP1 LARP4 LARP6 LARS1 LBH LCP1 LDHA LDHB LEPROT LGALS1 LGALS3 LGALS3BP LGMN LHFPL2 LHFPL6 LIF LIMA1 LIMS1 LITAF LLPH LMAN1 LMCD1 LMNA LMO4 LMOD1 LOX LOXL1 LPP LRP1 LRPAP1 LRRC15 LRRC41 LRRC59 LRRFIP1 LRRFIP2 LSM1 LSM12 LSM2 LSM3 LSM4 LSM5 LSP1 LST1 LTAP1 LTBP1 LTBP3 LTBP4 LTV1 LUC7L LUC7L2 LUM LY6E LY96 LYAR LYZ M6PR MACROH2A1 MAFB MAFF MAFG MAGED2 MAGOH MAL2 MAP1B MAP1LC3B MAP2K1 MAP2K3 MAP3K13 MAP3K20 MAP3K7CL MAP4K4 MAP4K5 MAPK1IP1L MAPK6 MAPKAPK2 MAPRE1 MARCKS MARCKSL1 MAT2A MAX MBNL1 MCAM MCL1 MCUB MDH2 MDK MDM4 MEAF6 MED10 MED13 MED28 MEDAG MEF2A MEF2C MEIS2 METAP2 METRNL METTL26 MFAP2 MFAP4 MFAP5 MFGE8 MFSD1 MFSD2A MGAT1 MGP MGST1 MGST3 MICOS10 MICOS13 MIDN MIEN1 MIF MLPH MMADHC MMP10 MMP11 MMP12 MMP14 MMP2 MMP23B MMP3 MOB1A MOB4 MORF4L2 MOSMO MPC2 MPHOSPH10 MPHOSPH8 MPZL1 MRC2 MRFAP1 MRPL14 MRPL18 MRPL20 MRPL3 MRPL32 MRPL33 MRPL36 MRPL41 MRPL43 MRPL47 MRPL50 MRPL51 MRPL52 MRPL55 MRPL57 MRPS12 MRPS16 MRPS21 MRPS26 MRPS34 MRPS6 MRTO4 MS4A6A MS4A7 MSRB3 MSX1 MT1A MT1E MT1M MT1X MT2A MTCH1 MTHFD2 MUC1 MXRA5 MXRA8 MYADM MYC MYDGF MYH11 MYH9 MYL12A MYL12B MYL6 MYL9 MYLIP MYLK MYO1B MZT2A MZT2B NAA15 NAA20 NAA38 NAA50 NABP1 NACA NAF1 NAGK NAMPT NANS NAP1L1 NARS1 NASP NBDY NBEAL1 NBL1 NCBP2 NCK1 NDFIP1 NDRG1 NDUFA1 NDUFA11 NDUFA12 NDUFA13 NDUFA2 NDUFA3 NDUFA6 NDUFAB1 NDUFAF2 NDUFAF3 NDUFAF4 NDUFAF8 NDUFB1 NDUFB10 NDUFB11 NDUFB2 NDUFB3 NDUFB4 NDUFB7 NDUFB9 NDUFC1 NDUFC2 NDUFS4 NDUFS5 NDUFS6 NDUFS7 NDUFS8 NDUFV2 NEDD8 NENF NET1 NEXN NFAT5 NFE2L2 NFIA NFIB NFIC NFIX NFKB1 NFKBIA NFKBIB NFKBIZ NGDN NHP2 NICOL1 NID1 NIFK NINJ1 NIP7 NIPBL NME1 NME3 NME4 NNMT NOB1 NOC2L NOC3L NOLC1 NONO NOP10 NOP16 NOP53 NOP56 NOP58 NOTCH3 NOVA1 NPC2 NPDC1 NPM1 NR2F1 NR2F2 NR3C1 NR4A1 NR4A2 NREP NRIP1 NRP2 NSA2 NSD3 NSFL1C NSRP1 NTMT1 NTRK2 NUCB1 NUCKS1 NUCLEOLIN NUDC NUDT4 NUFIP2 NUP153 NUPR1 NXT1 OAF OAZ1 OAZ2 ODC1 OGA OGN OGT OLFML2A OLFML3 OMD OS9 OSER1 OSR2 OST4 OSTC OTUD4 OXA1L P4HB PA2G4 PABPC1 PABPC4 PAFAH1B3 PAIP1 PAIP2 PAK1IP1 PAK2 PALLD PAM PANX1 PAPOLA PAPPA PARK7 PARP14 PBX1 PCBD1 PCBP1 PCF11 PCOLCE PDAP1 PDCD2 PDCD5 PDCD6 PDE4B PDGFA PDGFRA PDGFRB PDGFRL PDIA3 PDIA4 PDK4 PDLIM1 PDLIM2 PDLIM4 PDLIM5 PDLIM7 PDPN PDXK PEA15 PEBP1 PERP PET100 PFDN2 PFDN5 PFKFB3 PFKP PFN1 PGAM1 PGF PGK1 PGLS PGM3 PGRMC1 PHB2 PHC2 PHF5A PHLDA1 PHLDA2 PHPT1 PI16 PIGT PIK3R1 PIM1 PIM3 PIN4 PIP PITHD1 PITPNB PKIG PKM PLA2G2A PLAAT3 PLAAT4 PLAC9 PLAGL1 PLAU PLAUR PLD3 PLEC PLEK PLEKHA3 PLEKHB2 PLEKHO1 PLIN2 PLK2 PLK3 PLN PLP2 PLPP1 PLPP2 PLPP3 PLS3 PLTP PLXDC1 PLXDC2 PMEPA1 PMP22 PNKD PNN PNO1 PNPLA8 PNRC1 PNRC2 PODN POLE3 POLR1C POLR1D POLR1F POLR2H POLR2I POLR2J POLR2K POLR2L POMP POSTN PPA1 PPDPF PPHLN1 PPIA PPIB PPIC PPIF PPIL4 PPM1G PPP1CA PPP1CB PPP1R10 PPP1R12A PPP1R12B PPP1R14A PPP1R15A PPP1R15B PPP1R18 PPP2CA PPP2CB PPP2R1A PPP2R2A PPP4C PPP4R2 PQBP1 PRDM1 PRDM2 PRDX1 PRDX2 PRDX3 PRDX4 PRDX5 PRDX6 PRELID1 PRELID3B PRELP PRKAR1A PRMT1 PRMT2 PRNP PRP4K PRPF38A PRPF38B PRPF40A PRR13 PRRC2C PRRX1 PRSS23 PRXL2C PSAP PSMA1 PSMA2 PSMA3 PSMA4 PSMA5 PSMA7 PSMB1 PSMB2 PSMB3 PSMB5 PSMB7 PSMB8 PSMB9 PSMC1 PSMC2 PSMC3 PSMC4 PSMC5 PSMC6 PSMD1 PSMD11 PSMD12 PSMD13 PSMD14 PSMD2 PSMD3 PSMD6 PSMD7 PSMD8 PSME1 PSME2 PSMG1 PTBP1 PTGES3 PTGIS PTGS2 PTK2 PTMA PTMS PTP4A1 PTP4A3 PTPN1 PTPN2 PTPRC PTPRE PTPRF PTRH2 PTS PTTG1IP PTX3 PUF60 PUM1 PUM3 PURB PWP1 PXDC1 PXDN PYCARD PYURF QKI RAB10 RAB11A RAB11FIP1 RAB13 RAB18 RAB1A RAB21 RAB22A RAB31 RAB34 RAB5A RAB5IF RAB7A RABAC1 RABGGTB RACK1 RAD23A RAD23B RAMP1 RAN RANBP1 RANBP2 RAP1A RAP1B RAP2B RARRES2 RASD1 RB1CC1 RBBP4 RBBP6 RBIS RBM17 RBM25 RBM3 RBM39 RBM7 RBM8A RBMS1 RBMS3 RBMX RBPJ RBPMS RBX1 RCAN1 RCAN2 RCN1 RCN3 REEP5 REL RELA RELB RER1 RERGL REST REX1BD RFK RGCC RGS1 RGS10 RGS16 RGS2 RGS5 RHEB RHOA RHOB RHOBTB3 RHOC RHOG RHOQ RIF1 RIOK1 RIPK2 RLF RNASE1 RNASEH2C RNASET2 RND3 RNF10 RNF11 RNF114 RNF130 RNF149 RNF181 RNF213 RNH1 RNMT RNPS1 RO60 ROCK1 ROMO1 RPF1 RPF2 RPIA RRAGA RRBP1 RRP1 RRP15 RRP7A RRP9 RRS1 RSL1D1 RSL24D1 RSPO3 RSRC2 RSRP1 RTF1 RTN4 RTRAF RUNX1 RUNX1T1 RWDD1 RYBP S100A10 S100A11 S100A13 S100A14 S100A16 S100A4 S100A6 SAFB SAFB2 SAMD4A SAMD4B SAMHD1 SAP18 SAP30BP SAR1A SAR1B SARAF SAT1 SAT2 SAV1 SBDS SBNO1 SCAF11 SCAND1 SCGB2A2 SCML1 SCP2 SCPEP1 SDC1 SDC2 SDC4 SDCBP SDF4 SDHB SDHC SEC31A SEC61B SEC61G SEC63 SELENOH SELENOK SELENOM SELENOP SELENOS SELENOW SEM1 SERBP1 SERF2 SERINC1 SERINC2 SERP1 SERPINE1 SERPINE2 SERPINF1 SERPING1 SERPINH1 SERTAD1 SET SF1 SF3A3 SF3B2 SF3B6 SFPQ SFRP1 SFRP2 SFRP4 SGK1 SH3BGRL SH3BGRL3 SH3BP5 SIVA1 SKAP2 SKIL SKP1 SLBP SLC16A1 SLC16A3 SLC1A5 SLC25A3 SLC25A33 SLC25A5 SLC25A6 SLC2A3 SLC38A1 SLC38A2 SLC39A14 SLC39A6 SLC3A2 SLC40A1 SLC43A3 SLC44A1 SLC4A7 SLC7A2 SLIRP SLIT3 SLK SLTM SMAP2 SMARCA5 SMDT1 SMG1 SMIM14 SMIM22 SMIM26 SMIM3 SMOC2 SMS SNAI2 SNCG SNRPA1 SNRPB SNRPB2 SNRPD1 SNRPD2 SNRPD3 SNRPE SNRPF SNRPG SNU13 SNW1 SNX3 SNX6 SNX9 SOCS2 SOCS3 SOD1 SOD2 SOD3 SON SORBS2 SOX4 SPAG9 SPARC SPARCL1 SPART SPATS2L SPCS1 SPCS2 SPHK1 SPI1 SPINT2 SPON2 SPOP SPP1 SPRY1 SPRY2 SPSB1 SPTBN1 SPTSSA SQSTM1 SRFBP1 SRGAP1 SRGN SRI SRM SRP19 SRP72 SRP9 SRPK2 SRPRB SRPX SRRM2 SRSF1 SRSF10 SRSF11 SRSF2 SRSF3 SRSF4 SRSF5 SRSF6 SRSF7 SRSF9 SS18L2 SSB SSBP1 SSPN SSR2 SSR3 SSR4 SSRP1 SSU72 ST13 ST3GAL1 STARD7 STAT1 STAT3 STC2 STIP1 STK17A STK4 STMP1 STOM STOML2 STRAP STUB1 STX4 STX7 SUB1 SUGT1 SULF1 SULF2 SUMF2 SUMO2 SUMO3 SUPT16H SURF4 SYAP1 SYF2 SYNCRIP SYNGR2 SYNPO2 SYPL1 TAC1 TACC1 TACSTD2 TAF13 TAF1D TAF7 TAF9 TAGLN TAGLN2 TALDO1 TANK TAPBP TARDBP TARS1 TASOR2 TAX1BP1 TAX1BP3 TBC1D15 TBC1D9 TBCA TBCB TBL1XR1 TBX2 TBX3 TCEAL4 TCEAL8 TCEAL9 TCERG1 TCF4 TCF7L2 TCP1 TECR TENT5A TERF1 TERF2IP TFAM TFF3 TFG TFPI TFPI2 TFRC TGFB1I1 TGFBI TGFBR2 TGFBR3 TGIF1 THAP2 THBS1 THBS2 THY1 TIMM13 TIMM17A TIMM44 TIMP1 TIMP2 TIMP3 TINAGL1 TIPARP TIPRL TKT TLE4 TLN1 TLNRD1 TM4SF1 TMA7 TMBIM4 TMBIM6 TMCO1 TMED10 TMED2 TMED3 TMED4 TMED5 TMED9 TMEM141 TMEM147 TMEM14B TMEM14C TMEM160 TMEM165 TMEM176A TMEM176B TMEM179B TMEM205 TMEM219 TMEM230 TMEM256 TMEM258 TMEM38B TMEM59 TMEM70 TMEM98 TMSB10 TMSB4X TMX2 TNFAIP2 TNFAIP3 TNFAIP6 TNFRSF12A TNFSF13B TNIP1 TNRC6B TNS1 TNXB TOB1 TOMM20 TOMM22 TOMM40 TOMM5 TOMM7 TOP1 TOPORS TOR1AIP1 TP53RK TPBG TPD52 TPI1 TPM1 TPM2 TPM3 TPM4 TPP1 TPPP3 TPT1 TRA2A TRA2B TRAM1 TRAPPC1 TRAPPC4 TRIB1 TRIM28 TRIM44 TRIM47 TRIP12 TRIR TRMT10C TRMT112 TRPS1 TSC22D1 TSC22D2 TSC22D3 TSHZ2 TSPAN13 TSPAN4 TSPO TSPYL2 TSR1 TSSC4 TSTD1 TTC3 TUBA1A TUBA1B TUBA1C TUBB TUBB2A TUBB4B TUBB6 TUFM TWIST2 TXLNG TXN TXNDC17 TXNIP TXNL1 TXNL4A TXNRD1 TYMP TYROBP U2SURP UACA UAP1 UBA2 UBA52 UBAP1 UBB UBC UBE2A UBE2B UBE2D1 UBE2D2 UBE2D3 UBE2G2 UBE2I UBE2K UBE2L3 UBE2L6 UBE2N UBE2R2 UBE2S UBE2V2 UBE2Z UBE3A UBL3 UBL5 UBQLN1 UBXN1 UFC1 UFD1 UFM1 UGCG UGDH UGP2 UPP1 UQCC2 UQCC3 UQCR10 UQCR11 UQCRB UQCRC1 UQCRFS1 UQCRH UQCRQ USP12 USP14 USP36 USP47 USP53 USP7 UTP11 UTP18 UTP3 UTP4 UTP6 UTRN UXT VAMP2 VAMP5 VAMP8 VAPA VASN VBP1 VCAN VCL VCP VDAC1 VDAC2 VEGFA VIM VKORC1 VMP1 VPS26A VPS28 VPS29 WAC WAPL WASF2 WBP11 WBP4 WDR1 WDR33 WDR43 WDR45B WDR46 WDR74 WDR82 WDR83OS WFDC1 WFDC2 WIPI1 WIPI2 WNT2 WSB1 WTAP WWTR1 XBP1 XRCC5 XRCC6 XRN2 YAF2 YBX1 YBX3 YES1 YIF1A YME1L1 YPEL2 YPEL5 YTHDC1 YTHDF2 YWHAB YWHAE YWHAG YWHAH YWHAQ YWHAZ YY1 ZBTB20 ZBTB21 ZBTB43 ZC3H12A ZC3H15 ZDHHC9 ZEB2 ZFAND2A ZFAND5 ZFAND6 ZFHX3 ZFHX4 ZFP36 ZFP36L1 ZFP36L2 ZFR ZFTRAF1 ZKSCAN1 ZNF106 ZNF207 ZNF24 ZNF331 ZNF593 ZNF622 ZNF644 ZNF706 ZNF800 ZNFX1 ZNHIT1 ZPR1 ZYX
Column: Table1.xlsx-Table_S3-Unnamed_7

Genes (1296): A2M ABCA1 ABI3 ABRACL ACADVL ACP5 ACSL1 ACSL4 ACTB ACTG1 ACTR2 ACTR3 ADA2 ADAM19 ADAP2 ADAR ADISSP ADRM1 AIF1 AKAP13 AKAP9 AKIRIN2 AKR1A1 AKR1B1 ALCAM ALDH2 ALKBH7 ALOX5 ALOX5AP ANAPC11 ANAPC16 ANKRD11 ANKRD12 ANKRD28 ANKRD44 ANP32B ANXA1 ANXA11 ANXA2 ANXA5 ANXA6 ANXA7 AP1S2 AP2S1 AP3S1 APEX1 APH1A APLP2 APOC1 APOE APOL3 APP APRT AREG ARF4 ARF5 ARF6 ARGLU1 ARHGAP10 ARHGDIB ARID1B ARID4B ARL4C ARL5B ARL6IP1 ARL6IP4 ARL6IP5 ARL8B ARPC1B ARPC2 ARPC3 ARPC4 ARPC5 ARPC5L ARRB2 ASAH1 ASAP1 ASH1L ATF3 ATF4 ATF5 ATG101 ATG3 ATOX1 ATP13A3 ATP1A1 ATP1B3 ATP2B1 ATP5F1A ATP5F1B ATP5F1C ATP5F1D ATP5MC2 ATP5MC3 ATP5ME ATP5MF ATP5MG ATP5MK ATP5PB ATP5PD ATP5PF ATP6AP1 ATP6AP2 ATP6V0B ATP6V0E1 ATP6V1A ATP6V1B2 ATP6V1F ATP6V1G1 ATRX AURKAIP1 AXL B2M B4GALT1 BAG1 BASP1 BATF3 BAZ1A BBLN BBX BCAP31 BCL11A BCL2A1 BHLHE40 BID BIRC2 BIRC3 BLOC1S6 BLVRB BNIP3L BRI3 BRK1 BSG BST2 BTF3 BTG1 BTG2 BUD23 BZW1 C11orf58 C12orf57 C12orf75 C19orf53 C1QA C1QB C1QBP C1QC C1orf162 C1orf21 C1orf54 C5AR1 C9orf78 CADM1 CALHM6 CALM3 CALR CAMK2D CAMLG CANX CAP1 CAPG CAPNS1 CAPZB CARD16 CASP1 CAST CAT CCDC12 CCDC50 CCDC6 CCDC88A CCL19 CCL2 CCL20 CCL22 CCL3 CCL3L1 CCL4 CCL4L2 CCND1 CCND3 CCNI CCNI2 CCNL1 CCR7 CCT2 CCT6A CCT8 CD14 CD163 CD164 CD1C CD1E CD2AP CD300E CD37 CD4 CD40 CD44 CD48 CD52 CD55 CD58 CD59 CD63 CD68 CD69 CD74 CD81 CD83 CD84 CD86 CD9 CD93 CDC37 CDC42 CDC42SE1 CDC42SE2 CDK2AP2 CDKN1A CDV3 CEBPB CEBPD CELF2 CEP350 CERS6 CFD CFL1 CFLAR CHCHD10 CHCHD2 CHD9 CHMP1B CHMP4A CHMP5 CIB1 CIITA CIRBP CKLF CLEC10A CLEC12A CLEC2B CLEC4A CLEC4C CLEC7A CLEC9A CLIC1 CLIC2 CLIC3 CLK1 CLN8 CLNK CLNS1A CLTA CLTB CLTC CLU CMIP CMTM6 CNBP CNN2 CNOT7 CNPY3 COMMD1 COMMD6 COMT COPE CORO1A CORO1C COTL1 COX17 COX4I1 COX5A COX5B COX6A1 COX6C COX7A2 COX7A2L COX7B COX7C COX8A COXFA4 COXFA4L3 CPA3 CPNE3 CPVL CREG1 CREM CRIP1 CRYBG1 CSF1R CSF2RA CSF2RB CSK CSNK1A1 CST3 CST7 CSTA CSTB CTNNB1 CTSA CTSB CTSC CTSD CTSH CTSL CTSS CTSZ CUTA CXCL10 CXCL2 CXCL3 CXCL8 CXCL9 CXCR3 CXCR4 CXXC5 CYB561A3 CYB5R3 CYBA CYBB CYLD CYRIA CYRIB CYTH1 CYTIP DAB2 DAPP1 DBNL DCK DDIT4 DDOST DDT DDX17 DDX18 DDX21 DDX24 DDX3X DDX46 DDX5 DDX51 DDX52 DECR1 DEK DENND1B DERL3 DHRS7 DHX36 DNAJA1 DNAJB6 DNAJB9 DNAJC15 DNAJC7 DNASE1L3 DPYSL2 DRAM2 DRAP1 DSTN DUSP1 DUSP11 DUSP2 DUSP21 DUSP22 DUSP4 DUSP5 DYNLRB1 EBI3 EDF1 EEF1A1 EEF1B2 EEF1D EEF2 EFHD2 EGR1 EID1 EIF1 EIF1AX EIF1B EIF3D EIF3E EIF3F EIF3G EIF3H EIF3I EIF3K EIF3L EIF3M EIF4A1 EIF4A2 EIF4A3 EIF4B EIF4EBP1 EIF5A EIF6 ELF1 ELOB ELOVL5 ENO1 ENSA EPSTI1 EREG ERGIC3 ERH ERICH1 ERN1 ERP29 ESD ETFA ETS2 ETV3 EVI2B EVL EZR FAAP20 FABP5 FAM133B FAM53C FAU FBL FBXO10 FBXW5 FCER1A FCER1G FCGR2A FCGR2B FCGR3A FCGRT FCHSD2 FCN1 FERMT3 FGL2 FKBP1A FKBP2 FKBP4 FKBP5 FLNA FMNL1 FN1 FNBP1 FNIP2 FOS FOSB FOSL2 FOXN2 FOXP1 FPR3 FSCN1 FTH1 FTL FUS FUT7 FXYD5 FYB1 FYTTD1 G0S2 G3BP1 G3BP2 GABARAPL2 GADD45B GAPDH GAPT GATA2 GBP1 GBP4 GCA GDI2 GHITM GLIPR1 GLIPR2 GLRX GLS GLUL GMFG GNAI2 GNAQ GNB1 GNB2 GNG5 GPBP1 GPNMB GPR137B GPR157 GPR183 GPR65 GPSM3 GPX4 GRINA GRN GRSF1 GSN GSTK1 GSTO1 GSTP1 GTF3A GUK1 GYPC GZMB H1-10 H2AJ H2AZ1 H3-3A H3-3B H4C3 HAVCR2 HCK HCLS1 HCST HERPUD1 HEXA HEXB HIF1A HIGD1A HIGD2A HINT1 HLA-A HLA-B HLA-C HLA-DMA HLA-DMB HLA-DOB HLA-DPA1 HLA-DPB1 HLA-DQA1 HLA-DQA2 HLA-DQB1 HLA-DRA HLA-DRB1 HLA-DRB5 HLA-E HLA-F HM13 HMGA1 HMGN1 HMGN3 HMOX1 HNMT HNRNPA0 HNRNPA1 HNRNPA2B1 HNRNPD HNRNPDL HNRNPH1 HNRNPK HNRNPU HPGD HPGDS HSBP1 HSD17B11 HSP90AA1 HSP90AB1 HSP90B1 HSPA1A HSPA5 HSPA8 HSPB1 HSPD1 HSPH1 ICAM3 ID2 IDH2 IDH3A IDO1 IER2 IER3 IER5 IFI16 IFI27 IFI27L2 IFI30 IFI44L IFI6 IFITM2 IFITM3 IFNGR1 IFNGR2 IFRD1 IFT25 IGBP1 IGSF6 IKZF1 IL10RA IL13RA1 IL18 IL1B IL2RG IL32 IL33R IL3RA IL4I1 IL6ST IL7R ILF2 INSIG1 INTS6 IRAK3 IRF1 IRF2BP2 IRF4 IRF7 IRF8 IRS2 ISCU ISG15 ISG20 ITGB1 ITGB2 ITM2A ITM2B ITM2C JAK1 JAML JCHAIN JMJD1C JPT1 JTB JUN JUNB JUND KCNA5 KCNK6 KCTD12 KDELR2 KDM2B KDM5A KDM6B KHDRBS1 KIF2A KIT KLF4 KMT2C KPNB1 KRT10 KRTCAP2 KYNU LAD1 LAMP1 LAMP2 LAMP3 LAMP5 LAMTOR1 LAMTOR2 LAMTOR5 LAP3 LAPTM4A LAPTM5 LCP1 LDHA LDHB LDLRAD4 LGALS1 LGALS2 LGALS3 LGALS9 LGMN LILRA4 LILRB4 LIMD2 LIMS1 LIPA LITAF LMNA LMO4 LRRC26 LRRFIP2 LSM4 LSM6 LSM7 LSP1 LST1 LTAP1 LTB LTC4S LUC7L3 LY6E LY75 LY86 LY96 LYN LYRM4 LYST LYZ MACROH2A1 MAFB MAFF MANF MAP1A MAP3K13 MAP3K2 MAP3K8 MAPKAPK2 MARCKS MARCKSL1 MAT2A MBNL1 MBP MCL1 MCTS1 MDH2 MDM4 MED13L MED28 MEF2A MEF2C METAP2 MFSD1 MGLL MGP MGST2 MGST3 MICOS10 MICOS13 MIF MIS18BP1 MMP14 MMP9 MNDA MOB1A MORF4L1 MPEG1 MRPL18 MRPL41 MRPL57 MS4A2 MS4A4A MS4A6A MS4A7 MSL3 MSN MSR1 MT1X MT2A MTDH MTHFD2 MTPN MX1 MXD1 MYADM MYDGF MYH9 MYL12A MYL12B MYL6 MYO1G MZB1 MZT2A N4BP2L1 N4BP2L2 NAA80 NAAA NABP1 NACA NACA2 NAMPT NAP1L1 NASP NAV1 NBEAL1 NCF1 NDRG2 NDUFA1 NDUFA12 NDUFA3 NDUFA6 NDUFB2 NDUFB4 NDUFB5 NDUFB7 NDUFS4 NDUFS6 NDUFS8 NDUFV2 NECAP2 NECTIN2 NFE2L2 NFKB1 NFKB2 NFKBIA NFKBID NFKBIZ NIBAN1 NIBAN3 NICOL1 NINJ1 NLRP3 NME3 NMRK1 NOP10 NOP53 NOPCHAP1 NPC2 NPM1 NR3C1 NR4A1 NR4A2 NR4A3 NRP2 NSA2 NSMCE1 NUB1 NUCB2 NUCKS1 NUPR1 OFD1 OGFRL1 OGT OLR1 OSBPL8 OST4 OSTC OSTF1 OTULINL P4HB PABPC1 PAK1 PAPOLA PARK7 PARP14 PARVG PAXX PCBP1 PDE4B PDIA3 PDIA6 PDXK PEA15 PEBP1 PFDN2 PFDN5 PFN1 PGAM1 PGLS PHACTR1 PHB1 PHB2 PIM3 PKIB PKM PLAAT3 PLAC8 PLAUR PLD3 PLD4 PLEK PLEK2 PLEKHB2 PLEKHO1 PLIN2 PLP2 PLSCR1 PLXDC2 PMAIP1 PNISR PNRC1 POGLUT1 POLR1D POLR2E POLR2L PPA1 PPIB PPIF PPM1G PPM1K PPP1CB PPP1CC PPP1R14B PPP1R15A PPP1R18 PPP1R2 PPP1R21 PPT1 PRCP PRDX1 PRDX2 PRDX3 PRDX6 PRELID1 PRKCB PRMT1 PRMT2 PRMT9 PRPF38B PRPF40A PRRC2C PSAP PSMA1 PSMA2 PSMA4 PSMA7 PSMB1 PSMB11 PSMB4 PSMB7 PSMB8 PSMB9 PSMD3 PSME1 PSME2 PSMG2 PTCRA PTGDS PTGES2 PTGES3 PTMA PTMS PTP4A2 PTPN1 PTPN2 PTPN21 PTPN6 PTPRC PTPRE PTRHD1 PTTG1IP PYCARD PYURF QKI RAB10 RAB11A RAB11FIP1 RAB13 RAB1A RAB21 RAB29 RAB31 RAB32 RAB7A RAB8A RAB8B RAB9A RAC1 RAC2 RACK1 RALA RALY RANBP2 RAP1B RAP2B RASSF2 RASSF4 RBBP4 RBCK1 RBM25 RBM3 RBM33 RBM39 RBM47 RBM8A RBMX RBMX2 RBPJ RDX REL RELB REPIN1 RFTN1 RGCC RGS1 RGS10 RGS11 RGS12 RGS13 RGS14 RGS19 RGS2 RGS21 RGS22 RHEX RHOA RHOB RHOC RHOF RHOG RHOH RILPL2 RIPOR2 RNASE1 RNASE6 RNASET2 RNF13 RNF144B RNF149 RNF213 RNH1 ROCK1 ROMO1 RPN1 RRBP1 RSF1 RSL1D1 RSL24D1 RSRC2 RSRP1 RTF1 RTRAF RUBCN RUNX2 RWDD1 S100A10 S100A11 S100A4 S100A6 S100A8 S100A9 SAMHD1 SAMSN1 SAP18 SARAF SAT1 SCAF11 SCGB2A2 SCT SDCBP SDF2L1 SEC11A SEC13 SEC61B SEC61G SEL1L3 SELENOH SELENOK SELENOS SELL SELPLG SERBP1 SERF2 SERP1 SERPINA1 SERPINA11 SERPINB1 SERPINB11 SERPINB12 SERPINB13 SERPINB6 SERPINB9 SERPINF1 SET SF3B1 SF3B6 SFPQ SFT2D1 SFT2D2 SGK1 SH3BGRL SH3BGRL3 SH3KBP1 SHTN1 SINHCAF SKIL SKP1 SKP2 SLAMF7 SLC11A1 SLC15A4 SLC16A3 SLC18A2 SLC20A1 SLC25A3 SLC25A31 SLC25A32 SLC25A33 SLC25A37 SLC25A5 SLC25A51 SLC25A6 SLC2A3 SLC38A1 SLC38A11 SLC7A11 SLC7A5 SLIRP SMAP2 SMCHD1 SMCO4 SMDT1 SMIM14 SMIM26 SMIM3 SMPD3 SMS SNAP23 SNRPB SNRPB2 SNRPD2 SNRPD3 SNRPE SNRPF SNU13 SNX10 SNX3 SNX31 SOCS1 SOCS3 SOD2 SON SOX4 SP110 SPCS1 SPCS2 SPG21 SPI1 SPIB SPINT2 SPN SPP1 SPPL2A SQSTM1 SRGN SRI SRP14 SRP19 SRP9 SRRM1 SRSF2 SRSF3 SRSF5 SRSF6 SRSF7 SRSF9 SSBP1 SSR1 SSR2 SSR3 SSR4 ST13 ST3GAL5 STAT1 STK17B STK4 STMN1 STMP1 STXBP2 SUB1 SUMO2 SUPT4H1 SWAP70 SYAP1 SYF2 SYNGR2 TAF10 TAGLN2 TANK TAOK3 TAP1 TAPBP TBC1D4 TBCB TCF4 TCL1A TERF2IP TES TGFBI THBS1 THRAP3 TIMM10 TIMM13 TIMM8B TIMP1 TIMP2 TKT TLE5 TMA7 TMBIM6 TMED2 TMED9 TMEM123 TMEM147 TMEM14C TMEM167A TMEM176A TMEM176B TMEM230 TMEM256 TMEM258 TMEM50B TMSB10 TMSB4X TMX1 TNFAIP2 TNFAIP3 TNFAIP8 TNFRSF14 TNFRSF1B TNFSF13B TNIP1 TNIP2 TNRC6B TOMM20 TOMM22 TOMM7 TPM2 TPM3 TPMT TPP1 TPSAB1 TPSB2 TPT1 TRA2A TRA2B TRABD TRADD TRAF1 TRAF4 TRAFD1 TRAM1 TREM2 TRIM22 TRMT112 TSC22D3 TSPAN13 TSPO TSPYL2 TUBA1A TUBA1B TUBA1C TUBB TUBB1 TUBB4B TUBB6 TUFM TWF2 TXN TXNDC17 TXNIP TXNL1 TYMP TYROBP U2SURP UBA52 UBB UBC UBE2A UBE2B UBE2D2 UBE2E2 UBE2F UBE2I UBE2J1 UBE2K UBE2N UBXN1 UBXN11 UCP2 UFC1 UGCG UNC93B1 UPF2 UPP1 UQCR10 UQCR11 UQCRB UQCRFS1 UQCRQ USF2 UVRAG UXT VAMP5 VAMP8 VASP VCAN VDAC2 VDAC3 VEGFA VIM VKORC1 VMP1 VOPP1 VPS28 VSIR VWA5A WARS1 WDFY4 WDR1 WDR11 WDR33 WSB1 WTAP XBP1 XRCC6 YME1L1 YPEL5 YWHAG YWHAH YWHAQ YWHAZ ZBTB10 ZC3HAV1 ZEB2 ZFAND5 ZFAND6 ZFP36 ZFP36L1 ZFP36L2 ZNF207 ZNF331 ZNF706 ZYX
Column: Table1.xlsx-Table_S4-Table_S4_List_of_marker_genes_of_Myeloids_subpopulations

Paper: PMC12116347 (part 2 of 3)
